Paper: PMC4447314
Source: Rummagene, which extracts columns of genes from supplementary tables. Genes are given as human symbols even where the study used another organism, and not in the table's order.

Column: v1.xml-Table_1-Gene_name
Genes (65): AKR1C2, AKR1C4, AMH, AMHR2, ANOS1, AR, ARL6, ARX, ATRX, BBS1, BBS10, BBS12, BBS2, BBS4, BBS5, BBS7, BBS9, CBX2, CHD7, CYP11A1, CYP17A1, CYP21A2, DHH, DMRT1, DMRT2, FGF8, FGFR1, FGFR2, FOXL2, GATA4, GNRH1, GNRHR, HESX1, HFE, HSD17B3, HSD3B2, KISS1R, LEP, LEPR, LHCGR, LHX1, LHX3, MAMLD1, MAP3K1, MKKS, NR0B1, NR5A1, PCSK1, POR, PROK2, PROKR2, PROP1, RSPO1, SOX3, SOX9, SRD5A2, SRY, STAR, TAC3, TACR3, TRIM32, TTC8, WNT4, WT1, WWOX
